Gene lists read by software from the paper's tables and supplementary files (Rummagene). Names were converted to human gene symbols, whatever the organism studied; row order is not kept.

Genes (7): C11orf91, HLA-DPB1, HLA-DQA1, JARID2, MUC4, OR13C5, PROSER3
Column: 41598_2017_15752_MOESM2_ESM.xls-Table_S1_association_tests-Unnamed_4
Caption: Supplementary Dataset

Paper: PMC5698448
